Paper: PMC11415767
Gene lists read by software from the paper's tables and supplementary files (Rummagene). Names were converted to human gene symbols, whatever the organism studied; row order is not kept.

Column: main.nxml-Table_1-Gene
Genes (6): CCL28 DOK5 GAS6 ICA1 RPTOR WASHC5

Column: mmc3.xlsx-Sheet_1-Unnamed_5
Genes (109): A3GALT2 ACSM5 ADGRF5 ADGRV1 ANKLE2 ANKRD36C ASTE1 BAHCC1 BLTP3A BROX BTN3A1 C1QL1 CCDC152 CCDC88C CELA2A CHCHD5 CLPSL1 CNGA2 CNTNAP5 COL11A2 CXCL16 CYP4F8 DAGLA DCSTAMP DMBT1 DNHD1 DST EFCAB13 ENOX1 EP400 ERBB2 FAM168B FBN2 FBN3 FBXL18 FOXO4 FUT8 GABRE GBP2 GCNT2 GEMIN5 GPR173 GUCY1A1 HDHD5 HECW1 HOXA11 INTS6L ITIH4 KIAA1671 KLHL28 KMT5B KRT35 KRTAP1-4 LETMD1 LRG1 LRP6 LYPLA1 MAN2A2 MEGF6 METTL21A MFGE8 MKI67 MPP3 MRPL24 MRPS5 NCCRP1 NME6 OLIG3 PAPLN PARP15 PCDH18 PCSK4 PDLIM1 PECAM1 PIEZO1 PLBD2 PLEC PLXNB2 PPIL1 PREPL PRLHR PRR32 PRUNE2 PUSL1 RAI2 RAP1GAP2 RBM19 RIPOR2 RPIA RREB1 SELENOV SIGLEC1 SLC25A45 SLC4A1 SLC67A2 SLC8B1 SMARCC1 SPEF2 SPTBN5 STEAP2 TIAM1 TMT1B TOR1A TP53INP1 TTN UVSSA WDR81 WFS1 ZNF157
